Paper: PMC8460086
Gene lists read by software from the paper's tables and supplementary files (Rummagene). Names were converted to human gene symbols, whatever the organism studied; row order is not kept.

Column: Data_Sheet_1.docx-0-GENE_NAME
Caption: 2B. With the use of the maftools algorithm, 41 differentially mutated genes were identified (**Supplementary Table 1**)  Click here for additional data file
Genes (42): MAB21L1, FHAD1, HIPK2, ROBO2, SPTA1, EPHA4, PGLYRP4, COL15A1, CHST3, HECTD4, ITPR3, LRRC7, VCAN, KDR, KIAA1217, UNC5D, GRXCR1, EPPK1, KIT, COL22A1, PREX2, ERICH3, REV3L, TDRD1, GABRA1, SI, PCDH11X, LRRK1, SORCS1, TMEM132D, KIAA1549, EXO1, DNAH3, PRDM16, ABCB5, MYRF, ZNF521, NLGN4X, FAT3, TRO, MUC17, NOTCH3

Column: Data_Sheet_1.docx-1-GENE_NAME
Caption: 2B. With the use of the maftools algorithm, 41 differentially mutated genes were identified (**Supplementary Table 1**)  Click here for additional data file
Genes (7): TWIST1, ZEB2, CDK6, ETS1, BCL2, PRDM1, SERPINE1
